Paper: PMC10884430
Source: Rummagene, which extracts columns of genes from supplementary tables. Genes are given as human symbols even where the study used another organism, and not in the table's order.

Column: main.nxml-Table_1-Key_gene
Genes (17): CASP3, CASP7, GSDMD, IL18, RIPK1, NLRP3, CASP1, CASP8, IL1B, AIM2, FADD, MLKL, RIPK3, CASP6, STAT1, IRF1, TNF

Column: main.nxml-Table_3-PANoptosis_genes
Genes (18): IRF1, CASP6, FADD, CASP8, AIM2, IL1B, CASP3, MLKL, GSDME, CASP7, RIPK1, IL18, STAT1, TNF, GSDMD, CASP1, RIPK3, NLRP3
